Paper: PMC11184773
Source: Rummagene, which extracts columns of genes from supplementary tables. Genes are given as human symbols even where the study used another organism, and not in the table's order.

Column: 10020_2024_857_MOESM5_ESM.docx-0-Primer_name
Genes (30): BIRC5 CABP1 CCK CDCA2 CENPA CENPF COL3A1 ESM1 EZH2 GABRG2 GAPDH H1-5 HOXA7 KCNS1 KIF14 KIF18B MELK MMP19 MOBP NCAPG NDC80 NEFL PACSIN1 PHYHIP RBFOX1 RBFOX3 SLC12A5 SVOP SYNPR WIF1
